Gene lists read by software from the paper's tables and supplementary files (Rummagene). Names were converted to human gene symbols, whatever the organism studied; row order is not kept.

Genes (12): TFF1 NDUFA9 ICAM1 OCLN PPIA SOD2 CXCL14 NOS2 DUOX2 CLDN1 CYP3A4 ATP5MC1
Column: jpga-68-623-s001.docx-0-Gene_symbol
Caption: Supplemental Digital Content

Paper: PMC6510328
